Paper: PMC11665461
Gene lists read by software from the paper's tables and supplementary files (Rummagene). Names were converted to human gene symbols, whatever the organism studied; row order is not kept.

Column: mmc3.xlsx-Sheet1-Unnamed_10
Genes (2305): DHCR24, PCDHGC4, BEND7, CISH, ELF1, FAM3B, PPARA, CAPG, SPIB, NHERF2, PAPSS2, ELF3, LYRM9, RNF180, MYO1G, RPH3AL, AKAP12, LCN2, CNKSR1, TMC6, STK31, BTF3, DNAJC22, DNAJB13, FBXO46, CAND2, ZNF229, COL4A3, SYTL4, HOOK2, EIF2B5, NRXN2, CLIP2, SEMA5B, FGD6, NRARP, KCNJ15, GNG3, SLC28A1, MYO1F, LRRC26, PIF1, CXCL3, PCP2, SLC39A13, KLHDC9, TFAP2C, EDA2R, DAO, CXCR6, AHSG, HOXA13, TMEM150A, TOLLIP, PLEKHO2, CCR5, SLC6A13, CATIP, CCDC88A, LIPM, RASL10A, PIK3C2B, PTPRF, C2CD4D, SEC14L6, SYNE1, SLC23A1, SIPA1L3, IL1RN, TSPAN8, SLC16A3, EIF2S2, KRTCAP3, FLNB, MICU3, SMIM22, SACK1A, ANKRD30B, CASKIN1, PBLD, ARHGEF4, TM9SF3, ADAM19, QSOX1, ATP2C1, BNIP3, ENAH, MYO7B, C6orf132, CCNG2, B4GALT1, SLC2A13, FYB1, GRTP1, GRM5, HNF4A, ANXA13, TMEM82, ARHGAP31, EFS, SYT6, SP6, PTPRH, ATP1B3, ETV7, CASZ1, SEMA4A, SLC26A1, TTC28, AP1M2, ABRACL, MST1R, STPG4, PLA2G2F, SPP1, SOX6, NHERF4, S100A9, GNG11, CBLC, NCAPH, TMEM210, RHBDF2, CCDC68, MAP6, ZNF552, WNT2, TICRR, SUV39H2, PPARG, ZNF483, BIRC3, GLIS3, PDE4C, MOGAT3, RAB19, CRTAC1, RYBP, MZB1, GRHL3, GALNT5, PLA2G2A, DNPH1, LAD1, EFNA1, ERV3-1, TMC4, TINCR, MNX1, JAM3, TPX2, TOR4A, BDKRB2, SLAMF7, ADAM12, OSBPL7, SMCO2, RAB1B, CARD16, SCARB2, FMNL3, SLC26A3, GABRB3, TGFB2, PDF, SMARCD3, MYRF, SLC52A2, ZNF623, THRSP, RTN1, SH2D3A, ACADSB, UBE2E2, CDHR5, GOLPH3, KLHDC7A, CD247, TFF2, LCP2, ASAP3, F2RL1, LAMP3, BAIAP2L2, MVP, UGT1A10, JAZF1, PRRX1, LRRIQ4, LCK, CARD14, TRPV4, CYTH4, CALCOCO1, BEX4, RORC, TFAP2A, SRSF12, ANXA11, ARHGAP40, KNSTRN, POU2AF2, GINS2, H3-3A, ZNF570, CLDN7, BTK, ADGRE2, FAM78A, A1CF, DPP4, PBX4, RPA4, PRMT2IP, CMYA5, TMC7, BCL3, EMP2, BCO1, PITPNM3, SMPD3, ARF6, RAPGEFL1, CXCL1, TMEM79, LIPH, PKP4, SLA2, ACSM2A, TAP1, HPDL, TMEM72, NECAB3, SAPCD2, IGSF3, CAVIN2, AKR1C4, CYP2C9, ZDHHC3, CRACR2B, OCIAD2, FGGY, FUT3, GSC, MGP, UGT2A3, CCL15, CDCA8, A2ML1, CDYL2, PLEKHS1, TSPO, CCDC110, COL10A1, SEC22C, DENND5A, LTA, SEC22B, RALGPS2, KRT13, LRRC8E, SYTL1, CPQ, SLC8A3, HACD2, EFCC1, ZFPM1, PLEKHN1, TLE3, PCK1, TOX4, HSD17B2, SERPINA6, TUT7, FAM110A, CYB5B, MIA3, ARHGAP25, CRNKL1, PGLYRP2, SLC6A19, PODNL1, LRRN2, KLF5, GPD2, TTLL2, SLC16A7, TSPAN9, SPIRE2, HHLA2, BCAM, PLPP7, VIPR1, YAP1, TM4SF5, BBS12, ZNF365, KAT6B, TUFT1, RNF150, DEGS1, MYO1A, VDR, NOL6, ZNF578, AFF3, SMARCD2, GJB4, PLEC, APLP2, TESK2, ADAM8, FADS3, ZNF582, IKBKE, ZKSCAN7, EPS8L3, FIRRM, CACNG4, SAMD15, AGMO, KCNK6, SRGN, CDIP1, CLEC2B, PLXNA1, IER3, TNFRSF10D, RIOK1, HEBP2, CREB3L4, GOLGA5, CASP10, GAL3ST2, PDE8B, AMFR, PITX1, SHH, OSCP1, GPR87, PATZ1, S100A6, CSF1, MAP9, PSMB9, CLIC1, FERMT1, SAXO5, CLYBL, EVPL, IGSF23, CHD3, HGD, NOC2L, PRIM2, ITGA6, TK2, MPP2, LY6G6C, STARD10, RECQL4, C1orf210, HOXA11, UBE2C, CD6, KLHL38, CUX2, VASP, CTSE, WWC2, TRIM45, GDPD3, GRK2, MAX, SNRPD3, PHYHIPL, RAB11FIP1, SLC5A2, HS1BP3, DNAH7, NDRG3, TEAD3, CFTR, RBM15B, FAM3D, MYO1E, NAT1, ARHGAP32, BICDL2, RREB1, NSMCE4A, HOXB7, CYP2B6, TTC7A, BAZ1A, EFNB1, BCAP29, IL17RC, ABHD17C, ATP1B1, TUB, SDCBP2, PPL, ATP6V0E2, MIPEP, CEACAM6, UCK1, CDC42EP5, IL2RB, RAET1L, ITGAL, IGDCC3, OGDHL, SYTL3, ARFGEF3, FOXP1, STOX2, CERS6, PLEK, ITK, CAB39L, NADK2, CCNF, TYMP, ACADL, KCNJ11, SLC5A1, RND1, CNN2, EPPK1, LEAP2, PKDCC, AMN, MATN3, MUC13, MMEL1, WSCD1, ACSM2B, MUC1, TRO, TMED8, CD52, PLA2G4E, GDI2, TRIM6, IGSF9, HCAR2, CLEC4E, CNOT11, CD164, ARSD, ABCC3, CDC42SE1, NR1I2, SEMA3F, BIK, MOAP1, PIK3R3, SLC22A11, METRNL, PTGFRN, PTGR1, EPS8L2, FOXA3, GPR160, LHFPL4, MLKL, ITPKB, SALL1, SETMAR, PMM2, SLC45A3, SEMA3E, LACTB2, SERPINB1, CAVIN1, KRT8, CLCA4, SYT8, GOLGA2, TMEM44, PNMA1, FOSL1, PRSS3, HLA-DOA, MYO5A, FASN, PROM2, KCNE3, C12orf75, AGMAT, TAT, GET1, IYD, CACUL1, ARSL, ADAM23, CCDC198, SPINT1, ZNF660, FASLG, GCNT3, SPEF1, SLFN12L, CSRP1, SPNS2, SEMA3A, BRINP1, ALPK2, CTNND1, GPER1, CARD10, C5orf52, CYBA, ZHX3, E2F1, TMEM40, CFAP92, BDH2, DNASE2B, FGFR1, HAVCR2, RSPH14, CRHR1, PRSS12, LYG1, HSD3B7, NME9, PPCS, SULT2B1, SRC, SEC16B, SMARCC1, PROSER1, PLAAT3, SEMA4B, CDX1, SLC44A4, KIF12, SEPTIN4, CHDH, GRK6, ARRB1, SLAMF1, SPAG1, SLC25A33, FBLN1, GALM, MUC2, PRR15L, FOXN1, IGIP, TSPAN4, CDH3, EIF4EBP3, ABCC6, SPPL2B, FHIT, MRAS, OVOL2, PDIK1L, SPINK1, AGXT, IL17RE, NUP210, ATP2A3, LPIN3, ZBTB7A, UGT1A6, LRRC66, DAPP1, NUP50, DTL, AGXT2, DCLK2, IL4I1, GSDMB, CCL24, STYK1, PCDHGC3, GALNT4, PKP1, BHLHA15, POU2F3, CETP, CCDC28A, TUBAL3, PLCD3, FABP5, FUT6, BAIAP2L1, TPRN, TXNDC11, TMEM37, MANSC1, BCO2, PTH2R, SLC35C1, CELF4, TNFRSF11B, AMOTL1, GK, KPNA7, MLPH, IQUB, CYP2C18, SRSF7, TMEM196, ISG20L2, ZNF677, SIRT3, ACOT11, ASF1B, HAO2, BATF, CDO1, C19orf33, TENT5C, STAMBPL1, SLC39A5, MECOM, ADGRG7, SYDE2, TRIM3, CTSV, FRMD4B, FAM171B, IL21R, ZBED4, BORA, OVOL1, CD96, TCF19, DQX1, SERHL2, POC1A, SIDT1, TMIGD1, ZCCHC18, WFDC10B, HDAC7, STOM, TM6SF2, AOC1, OMP, ZNF750, INTS12, NOD2, ADAM17, UBE2E1, HOXB6, SNX20, YPEL2, NECTIN4, CCL22, APOBEC3A, PHOSPHO2, ANKRD33B, KBTBD11, ANKRD7, LDLRAD1, TNFRSF10B, IFFO1, DIO1, TRABD, TMEM45B, KCNQ1, LAIR1, TBC1D30, ANP32A, CHMP6, MAP7D3, ASPA, FUT4, ARHGEF25, TMEM108, PPM1E, BLACAT1, TMEM268, ZNF816-ZNF321P, SUSD2, IL6ST, KLF3, IGFBP7, RELN, SACK1F, CES2, VPS11, MXD1, DPY19L2, CDH26, AZGP1, SGK2, HMGCS2, ENTPD5, CHST10, FUT1, E2F2, NOS1AP, FHIP1B, VSTM4, SLC39A9, STX6, CDK14, CMTM6, CNTN1, RNF121, NCKAP5L, SOWAHA, C1QL4, SPINT2, ZDHHC15, ARMCX2, PNMA8B, ATP8B2, IL20RB, LY75, SIAE, ZNF436, SLC2A10, SPCS1, WDR91, SFN, RABEP1, GLI3, TMEM121, SETD3, NCBP2L, TSHZ3, AKR1B1, ZNF185, MAMLD1, OLFML2B, AIM2, SLC6A12, SGK1, GALE, ZNF296, PPP1R14C, IL18, TRIB3, PGPEP1, GLYAT, FANK1, CENPV, HFM1, TAS2R38, ARHGEF38, TMEM63C, ZMYND11, EFHD2, MEI1, CTSD, KIFC3, AJUBA, RAB6C, SEMA6A, IDE, AGBL3, FZD1, NAT8, CANT1, SLC13A1, TMEM232, CIAO2B, KRT80, APOBEC1, OTUD7B, EID2B, KDM4B, HNF1A, POLD3, COPA, MICU1, CYSTM1, CELSR2, TTC6, IL20RA, RASSF4, ARMCX1, SCRN2, IQGAP1, MARVELD3, PDLIM4, ST3GAL3, DCAF6, F5, STIL, CAPN15, ZC3HC1, CRYAB, ST14, CFAP45, PTPN7, HDGFL3, IQANK1, CEACAM8, SLC17A4, RAB4A, EFNB3, C4BPB, NEURL3, UNC5D, PWWP2B, HLA-DQA1, RYK, INPP5J, AKT3, CYP2J2, CRYL1, TACC2, FXYD4, QTMAN, VWA2, CRABP2, RBKS, MACC1, C1QB, NRP2, PARD6B, MFAP5, PKP3, IRX2, PTH1R, RRM2, CEMIP, ADGRB2, TOP2B, HIBADH, CDC25B, MYH10, ATOH1, SDC4, SIGLEC10, SDR42E1, NCAPD2, NRG2, SPNS3, MPST, TMEM141, VPS37C, FMNL1, SH3BP1, LDLR, CDH6, JADE1, BHMT2, SPTLC2, MORN1, MSRB1, RTL10, PTPN22, ENAM, CCNB1, PNPLA1, NEFL, ZNF80, DDI2, SMIM14, PLA2G10, COL1A1, CD7, UNC79, LAG3, TJP3, CXCL16, TINAG, CYSLTR1, ALDOB, ELOVL4, RASSF3, TMEM100, MUC3A, EHF, ACAA2, MAP1A, S1PR3, SLC39A14, IL32, RHOH, B9D1, SLC47A1, COL5A1, MPIG6B, PLXDC2, TMEM176A, HID1, BSPRY, PKIB, DEF6, NPNT, MISP, TMEM216, HDLBP, ITGA2, GRHL1, INPP5D, TST, ADM2, SLAMF8, SLC22A5, PNMA8A, RNF19B, ACTR2, SPTSSB, ADH6, PIK3AP1, IQGAP3, FANCE, ECI2, PIM2, DUOX2, TMED6, HNF1B, PKD2, FOXF2, IHH, TEKT5, EHD2, GPX8, LAX1, CKAP2L, CDC20, ITPRIPL2, BEND6, CD2, BRI3BP, PTK6, PABPC1, SLC25A10, SBNO2, NRG3, ATRNL1, DOK4, IGFBP6, ZNF341, CLCN5, MARVELD2, TMEM107, SOWAHC, DSG4, ADAMTS1, ANXA4, MIA2, PARVA, CRACDL, DYNC2LI1, IL12RB1, F7, ACY3, HOXA4, FAM120AOS, GAN, PGM3, FOXA2, TNFSF14, ZNF813, AQP7, ALDH1A1, SQOR, LAMA1, FN1, SYCP2, MTA2, RCC1, GFUS, RPIA, AGR2, GLIS1, JAM2, VAMP5, UBE2T, KCTD4, PDZK1, TRIP13, MITF, ELF4, ACADS, FZD5, TMEM237, EMX2, DNAL1, PIGR, ITGB4, RAB26, SLC3A1, ZBTB42, BUB1B, CHST3, KCNJ4, STX19, COPG1, CKS1B, PTBP3, HYCC1, PDXDC1, MARCKSL1, DCXR, CLTB, ZMPSTE24, MROH6, MASP1, GJB1, CAP1, EPRS1, KIF5C, PLXND1, HOXA9, SPINK5, CISD3, GZMH, COL27A1, DZIP1, STMN3, PLPPR5, RDH16, TNRC18, DTNB, PRUNE2, POLR1D, ARMC12, THEMIS, GBP5, HOXB5, FABP3, CRABP1, PCSK1N, COL25A1, KCNJ16, CYTIP, SVIL, DCLRE1C, KLF15, GDA, RTKN2, NHSL3, P2RY2, SMIM24, ATP10B, PPRC1, HLA-DRA, NOSTRIN, SLC2A9, NFE2L3, CFAP221, FAHD1, FAM229B, NOTCH3, NDUFAF6, CRP, SYT14, C4B, ILDR1, KRT20, CYP2S1, CDHR2, C1orf74, C1GALT1, CLGN, USP3, RBM4, TMEM151B, ESRP2, ELMOD1, GBA3, MGLL, FAM234B, TRPM4, VCAN, PECR, AFMID, SMPD2, HNRNPF, C1orf198, FADS2, IL23R, TMEM97, FXYD2, GLIS2, CLDN8, NOX1, SH3GLB2, RUSC1, CILP, ADSS2, GPA33, PPARGC1B, KCNK3, PLAC8, BICC1, TRAF3IP3, TOP1, BTBD16, CEP170B, CALML3, GPX3, FERMT2, NET1, SMOC2, IRX5, ELF2, TONSL, CAMK2B, NUP98, DNAAF8, HJURP, CGRRF1, CTSC, SLC25A17, IRF6, SLC37A4, SDS, ERN2, LIN9, PLPP2, MSN, BTD, ACADVL, AIF1, CRIPTO, PLAUR, RIPK3, SPATA20, ARRDC1, CCSAP, S100A11, SLC8A1, RUNX3, CYB5R1, SREBF1, NQO1, SCEL, TMEM135, ARHGAP9, C3, CLCA1, ACSS2, TMEM238L, TMEM125, LINGO1, NLRP1, BOP1, STK32B, COXFA4L3, DZIP1L, HBEGF, METTL9, ZBTB16, RAB7B, LYPD3, PHETA2, RTL5, CASP7, S100A7, TMEM52, PDK3, CD3D, KANK2, CD79A, SLC12A2, AREG, MYO5C, LARP4B, SCYL3, EPN2, MFHAS1, CLPSL1, SERP1, GALNT6, PEDS1, INSYN1, MSRA, AIF1L, CHAC1, KCNIP3, ATP2C2, TDRP, HAS3, TMEM150B, PIP5K1B, LAMA3, TTC38, PRR13, ERCC6L, LGR6, SIGIRR, TMEM87A, PHLDA2, TMEM87B, INAVA, SIGLEC9, CLU, RHOBTB1, ANKS4B, SLC52A3, CDCA5, HBS1L, ZNF418, GALNT16, RBPMS, DOK3, GRAMD2A, CRYBG2, PXMP2, AHR, IMPA2, CD55, CTNND2, DOCK6, WNK3, RHBDF1, TNFRSF10C, ASL, USP54, EDN2, SEPTIN5, PLG, COLGALT1, FZD4, SLC5A9, TTR, IDH2, EPHA1, MIGA1, AMBP, B3GAT2, EDAR, SLC46A1, SPI1, THSD7A, CD300LF, GPR35, FA2H, UQCRQ, ZDHHC5, RAB40C, SPN, RHOB, GNPNAT1, ZFP2, HOXB13, DMGDH, ZBTB24, ETHE1, EDN1, USP6NL, PRICKLE3, ICOS, PPP2R2B, PKP2, SLC1A5, TMEFF1, ADAMTS14, PRF1, SNX32, HSD17B11, FNBP1L, SLC16A12, ERBB4, RPP25, ELF5, MYOM3, NECAB1, DGKA, ACTL6A, NRSN2, IL15RA, TNFRSF10A, PEX13, F2, LDHB, C16orf54, RANBP3L, SLC39A4, KRT5, TRIM15, BBS2, LRRC15, NFATC4, RAB5IF, TNS4, ZNF287, NIPAL1, HAAO, PLA2G15, ZBTB7B, GALNT12, KCNN2, RILPL2, AKR7A3, PYGO1, ANO9, CCNI, ZNF7, SH3RF1, FSAF1, DDO, SHMT1, RBM47, ELL3, ELMO3, UNC5CL, ZIK1, ALS2CL, E2F8, TRPS1, CDX2, MYEOV, CASP5, PHF13, ACTL10, POU3F3, RASEF, GFPT1, MAF, RHCG, TMEM171, AP3B2, DAB2, NFIC, ZBTB41, AKAP6, PIGM, BNIP5, TACSTD2, MYORG, PLPP5, TFF3, CGB7, SMIM31, CNTNAP5, ADGRF1, ZNF43, BCL2L15, SLC37A1, ADAMTS4, MEP1A, NDST1, LGALS4, PLAU, IKBIP, TRABD2A, MFAP2, RBMS2, MACO1, JAKMIP2, OAZ3, UAP1, SERPINA1, NAA60, KNTC1, TESMIN, RETNLB, DSTN, ADAT2, NOTCH1, GJB5, GP2, KLK1, RGL2, ENSA, HLA-DMA, CLPSL2, GLRB, CAPRIN1, SLC25A5, CRB3, EXPH5, ERC2, MB, USP2, SIRPA, MX2, ARHGEF5, NKG7, COA3, CDC42, CAMK2A, FAM151A, WWTR1, GABBR1, GOLPH3L, SP140, TRPV6, CAPN5, TMEM238, NEK8, INTS6, KAZN, LRP5, C9orf50, PLEKHG6, S100P, ACER2, ID1, PLXNA4, SLC6A14, RNF223, PHGR1, CDH17, IRF4, IL2RG, MPC2, CDCA4, EFHD1, DSG2, SORD, MARK2, SYNGR2, PTPRS, TMEM115, TGFB3, SFTA2, ZNF568, KLKB1, CALML4, CDC50B, GGPS1, TYROBP, CATSPERB, CYP4B1, PRAP1, SYNJ2, SALL2, NOXA1, BIRC5, GPD1, ITGAX, ADAP1, TNFRSF1B, DNAJC6, ELOVL5, C1orf116, ZDHHC22, CYS1, DECR2, AKR1C3, BCL2A1, BAK1, TMEM62, CLRN3, TLDC2, CD70, TBCK, SIRPG, TMT1B, AKR7L, KCNA3, TNFRSF1A, TRIM31, RER1, RIC3, HASPIN, APC2, TUBB4A, CDC45, CXCL14, SOCS1, PAPSS1, SIGLEC1, PTPRC, KRT6A, MKRN2OS, SACK1G, RAB29, SDR16C5, ZNF135, TMPRSS13, EPHX1, C2orf72, NAPA, TMEM41A, GPR157, CCL20, LRRC46, HRK, CITED4, MPDZ, B4GALT5, NUDT11, ELMOD2, CLIP3, ANKRD22, KCNH3, GLS, TC2N, TCEAL3, STOML1, PYHIN1, RASSF2, KLK4, DRC11, RPS6KC1, AGBL2, LRRC31, CSTB, CASP8, CIB3, EIF2S3, THEMIS2, VILL, TNFRSF25, TRIM62, INPP4B, GRID1, PPM1J, GLE1, SPINK13, PRDM2, FOXH1, SRARP, PCSK9, LARP6, IL10RA, SLAIN1, HSH2D, STRBP, ARHGEF9, ADPRHL1, FGF2, TBC1D9, SHROOM3, ATP11B, TPD52, KRT15, COL23A1, DUSP18, RAC2, SLC17A9, CCNI2, GNPTG, ZNF626, RBBP8NL, EVL, HPN, ANG, SLC35D2, RHPN2, KLRD1, TMED3, AIFM3, MLXIPL, EPSTI1, PIP5KL1, MTARC2, WNK4, HSPB2, CDH16, BCAS1, TMEM25, RCBTB2, FAT2, WDR93, IDH1, GGCT, DACH1, FUZ, FAM135B, LMNA, SDC2, VIM, ACSL5, TEKT2, TRIM10, ATP6V1E2, CLCNKB, BCL10, TRIM55, TMEM184A, CGN, ISCU, BNIPL, ANK2, SLC7A7, FXYD3, SST, LRRC19, APBA2, EDARADD, SURF6, NLGN1, LRBA, MS4A15, RAB6B, ABI2, LILRB2, PLCB2, DGKQ, CLDN3, B4GALNT3, MUC4, ZNF774, POLQ, DHRS12, CST7, SLC19A2, GJC3, SLC15A4, S100A10, CHST8, C6orf89, IL1A, DOK5, CD5, PLEK2, ARSH, FLRT3, ARHGEF19, SLC22A3, VAV1, BBOX1, SCMH1, BTRC, AGRN, ARHGEF39, RHOV, BMP2, ABCB1, CCL5, ACSM1, TRPC1, CAMK1, S100A14, SIX1, AGT, EOLA2, SLC17A2, PTBP1, RHBDL3, MICAL2, BRIP1, PRR15, ATAD2, SLC7A9, HAVCR1, NBEAL2, YY1AP1, SCNN1G, PAX8, SCNN1A, RET, MED12L, SPART, EIF2AK4, CYP4F12, CYP3A5, BCAS4, SLC35A3, GGTLC1, SEC23IP, ALG3, TFRC, ITGB2, KCNH6, SESN3, ADD2, MDH1B, RIPOR1, SRP9, SPACA4, STX12, HES2, CAPN13, CAPN1, ZMIZ1, KRT7, GLYCTK, BIN2, B3GNT5, TMC5, DLX3, VPS37B, ERBB3, KLC4, APMAP, ETNK2, ERGIC1, PRKCD, RETREG1, PLCXD2, RASD1, ICAM1, HKDC1, CNTFR, UPK3A, TMEM45A, RNPEP, PTN, PRSS8, SLC67A1, STK33, ABCC11, MYBPC1, GTSE1, C16orf86, EVA1A, LEFTY1, GMDS, MOGAT2, PROC, JPH1, PHF21B, ZNF217, CACNA2D1, IGFBP1, HEPACAM2, RAB11FIP5, CEACAM7, FHL1, ACSL3, CFAP90, TNIP1, MIPOL1, BUB1, ZNF415, KRT17, GFRA2, RAC3, EHHADH, CCDC88C, SLC35D4, SLC51B, PLEKHF2, PLA2G4F, GRHL2, GRIN2D, UBALD2, DCAKD, DDC, ANKRD40CL, SFTPB, ITIH6, ANXA2, FHOD3, SPDEF, CYB5R2, PODN, GPR132, RORB, AGR3, SERPINE2, CHST13, CCDC181, FAM174B, PKMYT1, DOK7, CNPY4, AR, SLC67A2, ZEB2, ARHGAP22, CEMIP2, PARM1, GALNT3, PSTPIP1, NCOR2, ZBTB8B, ENGASE, NR0B2, ALK, SPIDR, COQ9, FGFBP1, CLDN23, PEX11A, FCER1G, CSNK1A1, NUDT10, LAMA5, CAPN8, POLE, RAMP1, CXCL17, OVGP1, UBASH3A, MYEF2, RYR1, PTPRM, IL18RAP, PLAGL2, SEC14L2, HLCS, CLCF1, FFAR2, BMP1, PPP1R14D, KCNC1, FERMT3, SPX, SLC35E1, SACS, RAD51, FAAP24, FBXL16, ACAA1, ST8SIA4, ACAP1, AKR1B10, ITPKA, SLC25A30, NDFIP1, LIPC, KNG1, CHAF1A, PSORS1C1, NECTIN2, SRMS, USP51, C11orf71, EFNA2, UBE3C, TFPI, TMED4, SLC22A12, CPEB4, ZNF93, LPAR3, FUT2, GLYATL1, TSC22D1, LIMD2, NEK2, HCLS1, SMAD9, IGLL5, WDR62, CEP72, CREB3L1, ZDHHC20, ZC3H12C, STK38, OXER1, EZH2, DEGS2, NPFFR1, PTPRG, CRYM, SPOPL, COL17A1, BMAL2, CST6, SHISA4, RASSF7, RAB3D, S1PR4, SLC22A2, HOXB9, PRELID2, IL17C, INHBE, FRMD1, RAI2, PER2, MIOX, ZBP1, TMEM132E, ATP5MC1, SPATS2L, PNRC2, TENT5B, C17orf58, TAGLN, LIF, ANKRD65, HOXA3, CLDN2, CAST, ESRRG, NKAIN1, USH1C, GNG2, CIPC, MYH14, ADORA2B, CHAF1B, SERPINB5, SARM1, ENC1, IGFBP4, CERS4, MUC20, LAMB3, CYP2C8, HOXB4, ZC3H12D, SLC10A5, C8orf88, HSPBAP1, ALDH8A1, ATP8B1, SNX10, WNK2, EPN3, RNF103, NUAK2, PNMA2, SCUBE2, AOX1, DSP, CSE1L, PRKAR2B, MAPT, CPNE3, SLC22A17, FYB2, SLC44A3, FLAD1, CXCL2, PLS1, CLDN4, ABLIM2, CCNB2, RMI2, NANS, SLFN13, NTRK3, CISD1, CDC42BPG, APOL4, PNPO, RCC2, ADAMTS3, BEND5, CFAP184, TRIM38, MALL, CEACAM5, ALDH3B1, GLRX, PLXNB2, AGPAT2, ERLN, WDR17, BKGD, PDZK1IP1, HRH1, BTNL3, GPRASP1, CCDC82, EOLA1, KRT19, EPS8L1, TMEM169, DTX2, ANKRD50, TMEM54, SLITRK4, CERS2, TUBA1A, CDCP1, ZG16B, RNF186, HMGCL, GYPC, EPHA2, LGALS9, ANKDD1B, SASH3, CBY2, ADAM15, ARID3A, CEP55, PKNOX2, ADRB1, CRIP2, GNGT2, FMO5, PHETA1, MTERF4, APOF, STX1A, FAM120A, C9orf152, FBXO17, TTLL1, MYB, SULT1B1, ZAP70, ATP6V1G1, NAP1L5, ARHGAP8, SH3TC2, DERA, GABARAPL2, RASSF6, PHF20, MSH2, ARHGAP27, METTL27, FAXDC2, CCDC186, ZWILCH, TESC, HYLS1, ACOT4, TNFRSF14, PERP, CLBA1, LAMC2, NOTCH2, MTHFD2, SMAGP, SACK1H, S1PR5, TLCD5, CEBPA, ARL14, ATP6V1B1, LPAR5, APOH, CD46, TMEFF2, LRFN2, VTCN1, TPST1, SCLY, TIAM1, SLC30A4-AS1, MYCBP, PPP1CB, OAF, PSMD14, XDH, CAPZA1, RAB25, CUBN, GAMT, LENG9, ARMCX4, RGS17, REEP6, PSCA, TMEM254, GPX2, TTC22, FTL, TRAF7, NAALADL2, TSPAN15, ST6GALNAC1, CLDN1, LTBP2, PLK1, FKBP4, VMAC, ITGB8, LDOC1, CCT6B, GAL3ST1, TPRG1, GNA15, SLC15A3, CHGB, CPEB1, LZIC, RGS10, TMEM63A, MS4A8, ZBED2, SLCO4A1, KIAA0040, ITM2B, KIRREL1, FOXA1, CORO2A, HDHD3, FCAMR, SERPINA11, PLEKHG7, S100A2, RAB27B, KDELR2, ALDH3B2, NAP1L3, GNL3, SH2D2A, RHEX, TRIM29, APBB1, PRSS22, GSDME, CYP4X1, NCF4, XPNPEP1, YPEL4, DTX4, MCU, DDX11, FOXQ1, PREP, TGFA, RAD54L, PAQR5, NOLC1, NOB1, A4GALT, EPHB3, MSMB, SLC2A2, PRDM1, TNFSF9, DNAH14, GSDMC, ZNF667, C2orf15, DGAT1, GALNT14, FGFR4, DSC2, SLC39A6, C1orf216, UNC93B1, ESPL1, MMP16, HRH3, EDEM3, TENM3, JUP, GUCY1B1, DAW1, PUF60, FLVCR2, CDCA7, EPCAM, CBR3, TREH, ACSM5, STARD3NL, MCM7, TSPAN1, PHLDB2, ATG9B, FBXL6, ASTN2, NR1H4, DOK2, ISX, TRIM23, TMC8, ZFAND2B, CCRL2, CMPK1, TMPRSS2, NPR1, GJB6, GGT6, NCLN, CDH1, KCNN4, HECW1, KDM5B, PCLAF, MPZL2, WNT7B, SYT7, CENPU, THUMPD3, WEE1, PPP1R1B, B4GALT3, RASAL3, C8A, AMACR, C5AR2, PRKAB1, SOX9, ELAPOR1, SULT1C2, FAM178B, ACMSD, EDNRB, CSTA, GGT1, CD53, MSX2, CLK4, NIPAL2, GPRC5D, HMOX1, ARFIP1, ESRP1, SLC26A6, SIRT7, ESD, IPPK, CAPN12, RUNDC3A, MET, REEP4, TMEM183A, PEX7, CCDC125, MYO15B, EHBP1L1, HCAR1, CDH2, IL20, SACK1E, POLE2, DMTN, HSD11B2, HENMT1, GZMA, LDHD, TP73, TENM1, MEAF6, CREBRF, LHFPL7, SPRTN, HTR1D, KIF2C, FAT1, GJB3, MYL6B, TXNDC15, COMMD9, KRT16, CLIC5, PIP, CCDC6, CHST11, SLC9A3, DOP1B, TMCO4, MUCL1, MGST2, PPP1R13B, TIMD4, EXOC3L4, P2RY10, FAM221B, PPP1R18, GINM1, IL1R2, ADGRF4, SLC50A1, TMEM154, CNRIP1, TTF2, TMPRSS4, KCP, CRISPLD1, BPIFB2, CAPN9, C19orf44, RAB15, GOLT1A, C1S, TFF1, HLA-DPA1, TMCC2, SEL1L3, IL22RA1, OSBPL5, PLA2G3, VCAM1, PRKCH, LMCD1, AK5, RGN, THUMPD1, TBL1XR1, MAP1LC3B, SEMA4G, SYPL2, MUC12, HEXIM2, SLC9A2, KHK, HTRA3, ASPDH, MTCL3, GUCY2C, RARG, INF2, BZW2, VIL1, TMEM252, RAB40B, SAMD3, ECT2, TINAGL1, IMPDH1, CSF1R, STMND1, LLGL2, NTF4, USP1, CAV2, RUNX1, ARHGAP29, MYT1L, BCL2L14, ENOX1, TMEM178B, PSD4, LAPTM4A, NCKAP1L, ASXL3, GTF2IRD1, B3GNT3, KDF1, TNFRSF21, TBXAS1
